Gene lists read by software from the paper's tables and supplementary files (Rummagene). Names were converted to human gene symbols, whatever the organism studied; row order is not kept.

Genes (15): CRP, MSLN, SERPINA3, ANPEP, ACE, VWF, IGFBP2, B2M, PSAT1, INS, SHBG, MIF, IGFBP1, PLAT, C3
Column: tp2016115x4.xls-Table_S3-Supplemental_Table_3_Biological_processes_of_the_24_makers_associated_to_depressive_subtypes_source_Human_Discovery_Map_info; tp2016115a.nxml--Analyte
Caption: Click here for additional data file

Genes (126): IL6R, IGFBP6, KITLG, IL5, IL7, EGF, MMP3, IL15, SOD1, CCL7, ANG, BTC, TIMP1, BRD2, MB, TFF3, INS, TNFSF13B, SERPINE1, WFDC2, ENG, TNFRSF10C, PLAUR, CLU, PLOD1, FGF4, HGF, MMP1, SERPINA7, IL13, PSAT1, BDNF, EREG, CHI3L1, LCN2, FLT1, KLK7, IGFBP1, HP, FABP1, MICA, IL17A, MMP7, MSLN, CXCL9, VEGFC, KDR, FLT4, IGFBP2, EGFR, IL4, MUC16, VEGFD, IL2RA, SERPINA1, SERPINA3, SPP1, TNFRSF1B, ENO2, CSF2, IGFBP4, CNTF, HSPD1, TEK, LEP, UMOD, TNFRSF11B, CXCL12, CXCL13, HPN, ANPEP, PLAT, MMP9, TTR, VEGFA, VTN, CFHR1, TG, MIF, CXCL1, CCL5, ACE, ICAM1, AFP, IGFBP5, PGF, KLK5, MPO, MMP10, IL2, S100A12, MET, VCAM1, CCL2, GC, ERBB2, GSTM1, IGFBP3, AR, CSF3, CXCL8, VEGFB, FASLG, IL10, IL18, S100B, CD5L, CRP, HBEGF, IL6, OLR1, STS, PYY, B2M, TNFRSF1A, IL16, GSN, IL3, FGF2, CD40LG, CD40, PRL, CSF1, SHBG, C3, TNC
Column: tp2016115x2.xls-Table_S1-Supplemental_Table_1_Overview_of_all_measured_analytes_in_NESDA_with_Myriad_RBM_Discovery_MAP_250
Caption: Click here for additional data file

Paper: PMC5545705
